Paper: PMC4065747
Gene lists read by software from the paper's tables and supplementary files (Rummagene). Names were converted to human gene symbols, whatever the organism studied; row order is not kept.

Column: JIR2014-959854.nxml--Gene_symbol
Caption: 2(b)) and the differences were insignificantly compared to the β-actin normalized data (Figure 2(c), **Table 2**  Comparison of CD31 and β-actin normalized qPCR dataNormalized to CD31E-selectinP-selectinPSGL1ICAM1VCAM1
Genes (6): ICAM1 PECAM1 SELE SELP SELPLG VCAM1

Column: JIR2014-959854.nxml--Gene
Genes (5): ICAM1 SELE SELP SELPLG VCAM1
